Paper: PMC11160728
Gene lists read by software from the paper's tables and supplementary files (Rummagene). Names were converted to human gene symbols, whatever the organism studied; row order is not kept.

Column: nihpp-2024.05.29.596439v1.nxml-Table_1-POI; nihpp-2024.05.29.596439v1.nxml-Table_2-POI; media-1.pdf-0-Unnamed_0
Genes (7): CTCF STAG2 NCAPH2 NCAPH SMC4 STAG1 RAD21
